Paper: PMC5976773 (part 1 of 3)
Gene lists read by software from the paper's tables and supplementary files (Rummagene). Names were converted to human gene symbols, whatever the organism studied; row order is not kept.

Column: 41598_2018_26495_MOESM6_ESM.xlsx-M2-Molecules
Caption: Supplementary data file 5
Genes (24): ABCG2, ADSS2, ALAS1, ATP6V1E1, B3GAT3, C1S, CDH8, CHSY3, DNAJB4, DPYD, DUSP6, EPAS1, FST, IL18R1, IL1R1, IL33, ITK, KDR, MAP3K3, PTGFR, RAB34, RXRA, TCF7L2, TLN2

Column: 41598_2018_26495_MOESM6_ESM.xlsx-M4-Molecules
Caption: Supplementary data file 5
Genes (14): ASAH2B, GLRX2, GPX7, HSPE1, IFNAR2, ME3, PPP1R14B, SIKE1, SNRPE, SOCS4, TAF7L, TXN, UBE2E2, ZFYVE9

Column: 41598_2018_26495_MOESM6_ESM.xlsx-M6-Molecules
Caption: Supplementary data file 5
Genes (13): ACOX2, BLVRB, CD36, CELSR1, F5, NR3C2, PLD1, SELL, SEMA3B, TAB2, TDRD7, TLR1, USP11

Column: 41598_2018_26495_MOESM6_ESM.xlsx-M7-Molecules
Caption: Supplementary data file 5
Genes (14): APOBEC3B, ATF6B, GLI1, GREM1, IL17RC, ME1, PDGFB, PDGFRB, PSMB10, SFRP1, TFPI, TRIP12, TRPC4, ZMAT5

Column: 41598_2018_26495_MOESM6_ESM.xlsx-M9-Molecules
Caption: Supplementary data file 5
Genes (12): AGTR1, ATP6V1D, CALB1, CDO1, GABRG3, GRIA1, KITLG, LAMA2, SLC27A6, SMARCD3, XDH, ZIC3

Column: 41598_2018_26495_MOESM6_ESM.xlsx-M10-Molecules
Caption: Supplementary data file 5
Genes (13): ADD3, ALAD, BCL9, ENO4, FRS2, FYN, LRAT, MDH1B, NOS1AP, PLA2G6, SMARCA2, SNTA1, UBE2A

Column: 41598_2018_26495_MOESM6_ESM.xlsx-M12-Molecules
Caption: Supplementary data file 5
Genes (10): ADIPOR1, ALDH1A3, HEXB, HLA-C, IL13RA1, ITGA5, LPAR1, NRP2, PDE1C, TNFRSF10D

Column: 41598_2018_26495_MOESM6_ESM.xlsx-M13-Molecules
Caption: Supplementary data file 5
Genes (5): AKR1A1, EIF4A1, FANCG, GTF2F1, USP44

Column: 41598_2018_26495_MOESM6_ESM.xlsx-M15-Molecules
Caption: Supplementary data file 5
Genes (7): CHKA, DSE, IRF1, MAPK7, MYL12B, OPRK1, RAB4B

Column: 41598_2018_26495_MOESM6_ESM.xlsx-M16-Molecules
Caption: Supplementary data file 5
Genes (13): BCO2, CACNA1A, CFTR, CTF1, DPYSL3, ENAH, F2RL2, GDA, GRID1, MAPK10, OCRL, PAIP2, PIM1

Column: 41598_2018_26495_MOESM6_ESM.xlsx-M18-Molecules
Caption: Supplementary data file 5
Genes (21): ACOT2, ACP6, ACSS3, ACVR1, AGPAT2, ASPH, CHD3, DAB2, DYRK3, GNRH1, GPX8, GXYLT1, HGF, HTR2C, MAGI2, MMP14, NUDT4, PDE6B, PRKCH, PTPRT, TEC

Column: 41598_2018_26495_MOESM6_ESM.xlsx-M21-Molecules
Caption: Supplementary data file 5
Genes (10): ARRB2, KHK, MYH3, NDUFAF1, NME7, PAFAH1B2, PER2, PPP1R7, TRAF4, TUB

Column: 41598_2018_26495_MOESM6_ESM.xlsx-M22-Molecules
Caption: Supplementary data file 5
Genes (12): AKT1, BCL3, BIRC3, CHPF2, CHRNA9, GRPR, HYAL2, ICMT, MAP2K5, NUDT9, SMOX, SREBF1

Column: 41598_2018_26495_MOESM6_ESM.xlsx-M24-Molecules
Caption: Supplementary data file 5
Genes (6): ABLIM1, AGPAT5, HOXA10, HSD17B12, ME2, RGS14

Column: 41598_2018_26495_MOESM6_ESM.xlsx-M25-Molecules
Caption: Supplementary data file 5
Genes (18): ADHFE1, AK5, AMACR, CDS1, CREB3, DNAJC5, EPN2, GDI1, MAPK3, MST1, PLEKHG5, PLPPR2, RELB, SLCO1A2, TAOK3, TAS2R30, TNFAIP3, WDFY3

Column: 41598_2018_26495_MOESM4_ESM.xlsx-35_DIV_-_GS_ASD_-_kME_MM-Ensembl_Gene_ID
Caption: ASD, we optimized a differentiation protocol (Suppl. Table 1) that mimics cortical neurogenesis (Suppl. **Figure 4**)  Supplementary data file 3
Genes (2261): A2M, AAAS, AADAT, AAK1, AAMDC, AASDHPPT, ABCA8, ABCB4, ABCG1, ABCG2, ABHD15, ABHD3, ABL2, ABLIM3, ABTB3, ACADSB, ACAN, ACBD7, ACER2, ACLY, ACOT7, ACOT9, ACSS3, ACTG2, ACTR3C, ACTR6, ACTRT3, ADAM19, ADAM20, ADAMTS17, ADAMTS19, ADAMTS20, ADAR, ADCY8, ADGRA1, ADGRA3, ADO, ADORA1, ADPRM, ADPRS, ADRM1, AFF1, AGFG1, AGO2, AGO3, AGPAT2, AGPS, AGTPBP1, AIF1L, AIFM1, AIP, AK4, AKAP11, AKAP14, AKAP7, AKIP1, AKR1B1, AKR7A2, AKT1S1, ALB, ALDH3A2, ALDH7A1, ALG10, ALG14, ALG8, ALKBH3, ALPK1, ALX1, AMMECR1, AMMECR1L, AMOT, ANAPC11, ANAPC16, ANGPTL1, ANK2, ANKAR, ANKDD1B, ANKFY1, ANKMY2, ANKRD17, ANKRD18A, ANKRD30B, ANKRD36C, ANKRD37, ANKRD7, ANO4, ANXA4, AOC2, AOC3, AP1S1, AP1S2, AP2M1, AP2S1, AP4E1, AP5M1, AP5S1, APEH, APEX1, APEX2, APH1A, APH1B, APLP2, APOBEC3B, APOE, APOLD1, ARAP3, ARF1, ARFGAP3, ARFGEF1, ARFGEF2, ARFIP2, ARHGAP19, ARHGAP28, ARHGDIG, ARHGEF1, ARID5B, ARIH1, ARL10, ARL13B, ARL17A, ARL5B, ARL6, ARL6IP1, ARLN, ARMC8, ARMC9, ARMCX2, ARMCX6, ARPC5, ARRB1, ARSB, ARX, ASF1B, ASIC2, ASL, ASNS, ASXL2, ATAD2B, ATF5, ATG101, ATG16L1, ATG2B, ATG5, ATL3, ATOH8, ATP23, ATP2B2, ATP2C1, ATP5F1B, ATP5F1D, ATP5IF1, ATP5ME, ATP6V1E1, ATP8A1, ATXN10, ATXN7, AURKAIP1, AURKB, AVPI1, AXL, B3GAT2, B3GNT2, B4GALNT1, B4GALNT3, BAALC, BAIAP2L1, BAX, BBOX1, BBS7, BCL2, BCL2L12, BCL2L14, BCL2L15, BDNF, BEAN1, BEND4, BEND6, BEX4, BHLHE22, BICD1, BIRC6, BLTP3A, BLTP3B, BLVRB, BMERB1, BMP2K, BMP5, BNIP1, BPNT1, BPNT2, BRF2, BRK1, BRMS1L, BRWD1, BTN2A2, BZW2, C10orf67, C11orf65, C19orf25, C1GALT1C1L, C1QTNF3, C1orf174, C1orf52, C2CD2L, C2orf66, C2orf72, C3orf70, C4orf36, C6orf163, C6orf62, C8orf34, C8orf58, C9orf153, CA8, CAB39L, CACNA1A, CACNA1B, CACNA2D1, CALCB, CALY, CAMK4, CAMKK1, CAMSAP2, CAPN6, CAPNS1, CAPRIN1, CASD1, CASP6, CBLB, CBLN2, CBX1, CBY1, CC2D2A, CCDC102A, CCDC124, CCDC137, CCDC14, CCDC144A, CCDC160, CCDC167, CCDC28A, CCDC3, CCDC50, CCDC6, CCDC71, CCDC8, CCDC88C, CCNDBP1, CCNF, CCNK, CCNT2, CCP110, CCSER2, CD151, CD163L1, CD247, CD248, CD2BP2, CD8A, CD9, CDC20, CDC25C, CDCA3, CDCA8, CDH26, CDH8, CDHR1, CDK12, CDK15, CDK2, CDO1, CDPF1, CEBPD, CELSR1, CENPA, CENPM, CEP112, CEP135, CEP72, CEP95, CERS2, CERS6, CERT1, CETN2, CFAP20DC, CFAP276, CFAP418, CFAP90, CFHR3, CFL1, CFP, CGREF1, CGRRF1, CHAF1A, CHAMP1, CHCHD1, CHCHD3, CHD1L, CHD3, CHLSN, CHM, CHMP4B, CHRAC1, CHRDL1, CHRNA10, CHRNA6, CIAO1, CIAO2B, CILK1, CIT, CITED4, CKAP5, CKLF, CKMT1A, CKS1B, CLCN4, CLDN12, CLEC18B, CLEC2D, CLMN, CLN5, CLRN1, CLYBL, CMAS, CMKLR2, CMTM3, CNKSR1, CNKSR2, CNOT6, CNPY4, CNTN1, CNTN6, CNTNAP3, COA1, COG8, COL11A1, COL1A2, COL21A1, COL24A1, COL3A1, COL4A1, COL4A5, COL4A6, COL5A2, COL8A1, COL9A1, COLEC12, COMMD1, COPG1, COPS6, COPS7A, COPS8, COPZ2, COQ9, CORO1B, CORT, COX10, COX17, COX19, COX4I1, COX7A2, CP, CPEB2, CPLX2, CPM, CPNE2, CPNE4, CPNE8, CPO, CPS1, CPSF6, CPVL, CRABP1, CREG2, CREM, CRISPLD2, CRLF3, CRNKL1, CROT, CRPPA, CRTAC1, CRYBA1, CRYBG3, CRYM, CSMD1, CSMD3, CSNK1G2, CSNK2A2, CSRP2, CST3, CTBP2, CTF1, CTNNB1, CTSA, CTSF, CTSH, CTSS, CTTNBP2, CTXN2, CUEDC2, CUZD1, CXADR, CYB561D2, CYB5R3, CYC1, CYP26A1, CYP4V2, CYP7B1, CZIB, DAB2, DAP3, DAZAP1, DBNDD1, DBT, DBX1, DBX2, DCAF10, DCAF17, DCAF4L1, DCLK3, DCN, DCPS, DCTD, DCTN2, DCUN1D2, DCUN1D4, DDA1, DDAH2, DDB1, DDB2, DDHD1, DDRGK1, DDX11, DDX25, DDX28, DDX4, DENND11, DENND2C, DENND5B, DESI1, DGKH, DHRS2, DHRS4L2, DHRS7B, DHX32, DHX57, DHX8, DICER1, DIO3, DIP2B, DLGAP1, DLK2, DLL4, DMTF1, DNAAF5, DNAH10, DNAI3, DNAJB12, DNAJB9, DNAJC1, DNAJC12, DNAJC16, DNAJC24, DNASE1L1, DNHD1, DNM3, DOC2A, DOCK4, DOHH, DOK6, DOLK, DPP3, DPPA4, DPY19L3, DRAP1, DRC1, DRD2, DRGX, DROSHA, DSC2, DSC3, DSE, DSP, DTNBP1, DTX1, DTYMK, DUSP26, DYNC1LI2, DYNC2H1, DYNC2I2, DYNLT2, DYNLT5, DYRK2, DYRK4, DYSF, DZIP1L, E2F1, E2F2, E2F3, E2F4, EAF1, EBF2, ECI1, ECM2, EDIL3, EEA1, EEF1AKMT3, EEF1D, EFCAB14, EFHC2, EFNA4, EFNB2, EGFL8, EHBP1, EHD2, EHHADH, EIF1AX, EIF2AK4, EIF2D, EIF2S3, EIF2S3B, EIF4H, ELF1, ELF4, ELMO1, ELMOD1, ELN, ELOF1, ELP2, ELP5, EMC9, EME1, EMILIN2, EML6, EMP3, EMX2, EN1, ENDOD1, ENSA, EPAS1, EPB41, EPB41L4B, EPCAM, EPHA10, EPHA2, EPHA5, EPHA6, EPHX1, EPM2AIP1, ERC2, ERCC1, ERCC6L2, ERI3, ERICH5, ERLIN2, ERP29, ERVK3-1, ESAM, ESCO1, ESD, ESPL1, ESRRG, ESYT1, ESYT3, ETNK1, ETV1, EVA1B, EVC, EVX1, EVX2, EXOSC1, EXTL2, F2R, F2RL1, FAABTP, FAAP24, FABP7, FADS1, FAF1, FAH, FAM114A1, FAM114A2, FAM120C, FAM135A, FAM149A, FAM171B, FAM181B, FAM194C, FAM20B, FAM217B, FAM234B, FAM3C, FAM43A, FAM50A, FAM81A, FAM8A1, FANCA, FANCD2, FANCG, FANCL, FAS, FAT1, FAXC, FBLN5, FBN1, FBXL12, FBXL4, FBXO30, FBXO32, FBXO45, FBXO9, FBXW4, FDFT1, FDPS, FDXACB1, FER1L5, FER1L6, FGD4, FGF10, FHDC1, FHIP1A, FHOD1, FHOD3, FIBIN, FIS1, FITM2, FKBP2, FKBP3, FKTN, FLNB, FLNC, FLOT1, FLRT2, FLT4, FN1, FNBP4, FNDC3A, FOXC1, FOXD4, FOXM1, FOXN2, FOXN4, FOXO1, FOXP1, FRK, FRMD5, FRMD6, FRRS1, FRRS1L, FSBP, FST, FSTL1, FSTL4, FSTL5, FTL, FUBP3, FUCA2, FUT9, FXR1, FXYD7, FZD3, G0S2, GABARAP, GABPB2, GABRB1, GABRR1, GADD45A, GADD45B, GADD45GIP1, GALNT13, GALNT2, GAN, GBA1, GCC1, GCC2, GCNA, GCNT4, GDAP1L1, GDAP2, GDF11, GDF3, GDPD1, GET3, GFER, GFOD1, GGA2, GIN1, GIPC1, GJC1, GLB1, GLMP, GLRA2, GLRA3, GLRX, GLRX5, GLTP, GLUD2, GLYATL2, GMCL1, GNA13, GOLGA2, GOLGA5, GOLGA7B, GOPC, GPAM, GPATCH2L, GPATCH3, GPC4, GPD2, GPHRA, GPHRB, GPKOW, GPR12, GPR135, GPR155, GPR157, GPR26, GPR37, GPR52, GPR61, GPR63, GPR75, GPR83, GPR88, GPRASP1, GPRIN3, GPX4, GRAMD1B, GRB10, GRB2, GREB1, GREB1L, GREM2, GRHPR, GRIN1, GRIP1, GRK4, GRK6, GRM4, GRTP1, GSAP, GSG1L, GSKIP, GSPT1, GSTP1, GSTZ1, GTF2A1, GTF2F1, GTF3C4, GTPBP10, GTPBP6, GTSE1, GUCA1B, GUF1, GULP1, GUSB, GYS2, H1-2, H1-4, H2AC11, H2AC21, H2AJ, H2AX, H2BC21, H3C4, H4C11, H4C3, HADHA, HADHB, HAGH, HAPLN1, HAS2, HAUS4, HAX1, HDAC2, HDAC3, HDX, HEATR6, HECW2, HELQ, HELZ, HEPH, HEY1, HFM1, HIBADH, HINT1, HINT2, HIRIP3, HIVEP3, HLA-DPB1, HLA-E, HMCES, HMCN1, HMG20B, HMGA1, HMGB1, HMGB2, HMGN2, HNRNPA1, HNRNPA1L2, HNRNPA3, HNRNPCL1, HNRNPD, HNRNPH1, HNRNPH2, HNRNPM, HOMER1, HOPX, HOXA10, HOXA4, HOXA7, HOXA9, HOXB4, HR, HRK, HROB, HS1BP3, HSCB, HSD11B2, HSD17B1, HSD17B10, HSD17B4, HSDL2, HSF5, HSPA1A, HSPA1B, HSPB1, HSPBAP1, HTATSF1, HTR2C, HVCN1, HYAL2, HYCC2, IARS2, ICE1, IER3, IFI16, IFITM2, IFNAR2, IFT122, IFT22, IFT25, IFT52, IFT74, IGFBP7, IGFN1, IGSF11, IGSF22, IKZF5, IL13RA1, IL16, IL17D, IL1RAPL2, IL4R, ILK, ILRUN, IMMP1L, IMPG2, INCENP, ING3, INHBA, INHBB, INO80C, INO80D, INO80E, INPP5A, INVS, IPPK, IQCC, IQCJ, IQGAP3, IRAK2, IRAK4, IREB2, IRS4, ISL1, ISY1, ISYNA1, ITGA2, ITGA5, ITGA9, ITIH5, ITM2C, ITPR2, ITPRID2, ITSN2, JAK3, JCAD, JMJD4, JMJD8, JMY, JTB, KANK2, KAZALD1, KBTBD6, KCND2, KCNE1, KCNG1, KCNH7, KCNJ14, KCNJ4, KCNK2, KCNK3, KCNMA1, KCNMB2, KCNS2, KCNS3, KCTD14, KCTD17, KDM2A, KDM5D, KDSR, KEAP1, KHNYN, KICS2, KIF16B, KIF18B, KIF22, KIF24, KIF4A, KIF4B, KIFC1, KIFC3, KLHDC8B, KLHL11, KLHL18, KLHL32, KLHL42, KLHL8, KMT2A, KNDC1, KPNA3, KPNA5, KRABD5, KRAS, KRI1, KRIT1, KRT8, KXD1, L1TD1, L2HGDH, L3MBTL4, LACTB2, LAMA1, LAMB4, LAMP1, LAMTOR4, LARP1, LARP4B, LATS1, LBR, LCOR, LCORL, LCP1, LDB3, LDLR, LDLRAD3, LDLRAP1, LENG1, LEPR, LEPROTL1, LGALS1, LGI1, LGI2, LGMN, LHFPL4, LHFPL6, LHX4, LIN52, LIN7C, LINC02798, LINS1, LLPH, LMAN2, LMAN2L, LMBR1, LMBRD2, LMNB2, LNPK, LNX2, LONP1, LONRF1, LONRF2, LPAR1, LPAR6, LPCAT4, LRFN1, LRFN2, LRFN5, LRP2BP, LRP6, LRRC17, LRRC3B, LRRC40, LRRC57, LRRC61, LRRC7, LRRC8B, LRRD1, LRRFIP2, LRRTM2, LSAMP, LSM11, LSR, LTAP1, LTB4R, LTN1, LUC7L3, LUM, LURAP1L, LUZP1, LVRN, LXN, LYPD5, LYPD6, LYRM1, LYRM2, LYRM4, LYRM7, MACROH2A1, MAD2L2, MAF, MAFA, MAGED2, MAGEE2, MAGI3, MALRD1, MAP1A, MAP1B, MAP2K2, MAP2K6, MAP3K13, MAP3K2, MAP3K3, MAP3K6, MAP3K7, MAP3K7CL, MAPK14, MAPK1IP1L, MAPKAPK3, MAPKAPK5, MARCHF5, MAT2A, MBNL2, MBNL3, MBTPS2, MCF2L2, MCHR1, MCM5, MCRS1, MCTP2, MDGA2, MDH1, MDH2, MDK, MDM4, ME3, MED12L, MED14, MED18, MEF2A, MEGF11, MEMO1, METTL18, METTL9, MFAP2, MFAP4, MGA, MGST2, MICA, MICAL3, MICU3, MIEF1, MINDY2, MINPP1, MIP, MKI67, MKLN1, MKNK1, MLH1, MLLT3, MMAB, MME, MMGT1, MMP14, MMP16, MMRN1, MOB1B, MOB2, MOB3C, MOCOS, MORC4, MORF4L2, MORN2, MOSMO, MOXD1, MPP3, MPP4, MRAP, MRAS, MREG, MRI1, MRPL22, MRPL28, MRPL4, MRPL43, MRPL49, MRPL54, MRPS14, MRPS25, MRPS28, MRPS30, MSANTD2, MSANTD3, MSI2, MSN, MSRB1, MSTO1, MTHFS, MTMR1, MTMR14, MTMR4, MTMR9, MTUS1, MTUS2, MTX3, MUC20, MXD1, MXI1, MXRA5, MXRA7, MXRA8, MYADM, MYC, MYCBP2, MYL6, MYO1E, MYO3A, MYO9A, MYOM2, MYPOP, MYRIP, MYSM1, MYT1L, MZT2A, NAA16, NAA35, NAF1, NAIP, NANOS1, NAP1L3, NAPG, NARS2, NASP, NAV2, NBPF3, NCAN, NCAPD2, NCBP3, NCKAP1, NCKAP1L, NDUFA8, NDUFA9, NDUFAF3, NDUFB10, NDUFB11, NDUFB7, NDUFS3, NDUFS6, NDUFV2, NECAP2, NEDD9, NEK2, NELL1, NEO1, NES, NETO2, NEUROD4, NEUROG1, NFAT5, NFRKB, NFU1, NFXL1, NGLY1, NHERF1, NHLH1, NHLH2, NHLRC1, NHLRC2, NIBAN2, NIM1K, NINJ1, NIPA1, NKAIN2, NKAP, NKRF, NKTR, NKX3-1, NLGN4X, NME5, NMRAL1, NMT1, NOC2L, NOVA1, NOXRED1, NPAT, NPHP1, NPIPA5, NPM2, NPR3, NPTX2, NPY2R, NR6A1, NRBP1, NRG4, NRN1, NRP1, NRSN2, NSF, NSG1, NSL1, NSMCE3, NSUN6, NT5C, NUB1, NUBP2, NUDC, NUDT1, NUDT16L1, NUDT17, NUDT2, NUDT21, NUDT3, NUDT4, NUF2, NUFIP1, NUP42, NUS1, NUSAP1, NWD2, NXPH2, NXT2, ODAD4, ODAPH, ODF2, OGFOD3, OIP5, OLFML3, OMG, OPHN1, ORC4, OSBP, OSBP2, OSBPL6, OSBPL8, OSER1, OSR1, OTUD4, OTULINL, OVGP1, P2RX3, P2RX4, P3H1, P3H4, P4HB, PABPC1, PABPC3, PADI2, PAF1, PAFAH1B2, PAK2, PALS2, PANK1, PANK2, PAPSS2, PAQR3, PAQR9, PARP1, PARVA, PAXBP1, PBK, PBX3, PBXIP1, PCBD2, PCCB, PCDH11Y, PCDH15, PCDHB11, PCDHB12, PCDHGA2, PCDHGA6, PCDHGA7, PCDHGA8, PCDHGC3, PCLO, PCM1, PCYOX1L, PCYT1B, PDAP1, PDCL, PDE10A, PDE1A, PDE3B, PDE5A, PDE7B, PDGFD, PDGFRB, PDHB, PDIA2, PDIK1L, PDK1, PDLIM5, PDS5A, PDZD11, PDZRN4, PEAK1, PEF1, PEG10, PEG3, PER2, PEX5L, PFAS, PFDN5, PFKFB1, PGAP1, PGD, PGM3, PGM5, PHC3, PHEX, PHF10, PHF14, PHF19, PHF20L1, PHF24, PHGDH, PHIP, PHKB, PHLDA1, PHLDB2, PHPT1, PIAS2, PID1, PIERCE1, PIF1, PIGT, PIH1D1, PIK3AP1, PIK3CA, PIK3CB, PIK3R3, PIM1, PIM3, PIMREG, PIN4, PIP4K2C, PIPOX, PIWIL4, PKDCC, PKIG, PKM, PKMYT1, PKN3, PLA2R1, PLAUR, PLCB1, PLCB4, PLCL2, PLCXD1, PLEKHA3, PLEKHA4, PLEKHA5, PLEKHF2, PLEKHJ1, PLGRKT, PLK1, PLK2, PLOD1, PLPPR5, PLS3, PMEL, PNKD, PNOC, PNPLA4, POC1A, POGLUT1, POLA1, POLD2, POLE, POLN, POLR1A, POLR2G, POLR2J, POLR2L, POLR2M, POLR3A, POP4, POP7, POPDC1, POPDC3, POSTN, POTEF, POU2F1, POU5F2, PPFIBP2, PPIC, PPIL3, PPIL4, PPIP5K2, PPM1D, PPM1F, PPM1H, PPP1CA, PPP1R16B, PPP2R2C, PPP2R5D, PPP2R5E, PPP3R1, PPP5C, PPTC7, PRDM10, PRDM15, PRDM4, PRDM8, PRDX4, PRDX5, PREX2, PRG4, PRKCA, PRKX, PRMT1, PRMT7, PRMT8, PROSER1, PROX1, PRPF3, PRPF31, PRR11, PRR13, PRR14L, PRR4, PRRC1, PRRG1, PRRX1, PSD4, PSMB1, PSMB4, PSMD10, PSMD2, PSMD4, PSME4, PSRC1, PTBP1, PTCD2, PTGFR, PTP4A1, PTPN13, PTPN3, PTPN4, PTPN5, PTPRG, PTPRN, PTPRQ, PTRHD1, PTTG1, PUF60, PUM2, PURB, PWWP2A, PWWP3B, PYGO1, PYROXD2, QARS1, QPCT, QSER1, QSOX2, R3HDM1, RAB10, RAB11FIP4, RAB13, RAB1B, RAB22A, RAB28, RAB2B, RAB35, RAB3GAP1, RAB5IF, RAB8B, RAD23A, RAD51AP2, RAD51B, RADX, RALGAPA2, RALY, RANGAP1, RAP1GAP, RAPGEF2, RAPGEF4, RAPGEF5, RASGEF1B, RASGRF1, RASGRF2, RASGRP3, RASSF8, RBAK, RBBP4, RBBP5, RBBP6, RBBP7, RBFOX2, RBFOX3, RBL1, RBM15, RBM23, RBM25, RBM26, RBM42, RBPJ, RC3H1, RC3H2, RECQL4, REEP3, REEP4, RELCH, RELL1, RELN, REPS2, RERGL, REST, REV3L, RFX2, RFX7, RFXANK, RGCC, RGMB, RGPD1, RGS17, RGS22, RGS4, RGS7, RHNO1, RHOC, RHOG, RHOJ, RHOU, RHOV, RIBC1, RIC1, RIC3, RIMOC1, RIMS3, RIN1, RINL, RMDN1, RMI1, RMI2, RNASEH2A, RNASEH2C, RNASET2, RND3, RNF111, RNF181, RNF2, RNF213, RNF217, RNF220, RNF32, RNF4, RNF6, RNH1, RNMT, RNPEP, ROBO1, ROCK1, ROCK2, ROMO1, RPA1, RPAP2, RPGRIP1L, RPH3A, RPL27, RPL27A, RPL29, RPL30, RPL38, RPL8, RPLP1, RPP30, RPS15, RPS27L, RPS6KA2, RPS6KA3, RPS6KA4, RPS6KB2, RPS9, RPSA, RPUSD3, RRBP1, RSBN1, RSBN1L, RSKR, RTF2, RUBCN, RUFY1, RUFY2, RUMY4, RUNDC3A, RUVBL2, RYR2, S100A13, SACK1D, SACM1L, SACS, SAE1, SAMD12, SAP30BP, SATB2, SBNO1, SCAF4, SCAI, SCAMP1, SCARA3, SCG3, SCHIP1, SCML4, SCN7A, SCPEP1, SDCBP, SDF2, SEC13, SEC22C, SEC24A, SEC61B, SEC61G, SEC63, SEL1L, SELENBP1, SELENOM, SELENOP, SEMA5A, SEMA7A, SENP6, SEPHS1, SEPTIN11, SEPTIN7, SERF1B, SERF2, SERPINB1, SERPINI1, SERTAD3, SEZ6, SF3A1, SF3B2, SFMBT1, SFMBT2, SFR1, SFXN2, SGCE, SGCZ, SGIP1, SGK1, SGMS1, SGTB, SH2D5, SH3BGRL3, SH3GL1, SH3GL2, SH3GLB1, SH3RF1, SH3RF3, SH3YL1, SHC4, SHISA2, SHROOM4, SIAH2, SIK1, SIK2, SIMC1, SIPA1L1, SIRAL2, SKA2, SLC10A4, SLC12A7, SLC13A4, SLC16A10, SLC16A14, SLC16A4, SLC16A9, SLC18A1, SLC1A1, SLC1A6, SLC22A15, SLC24A1, SLC24A2, SLC25A10, SLC25A16, SLC25A3, SLC25A36, SLC25A46, SLC25A5, SLC25A51, SLC25A6, SLC2A1, SLC30A6, SLC30A7, SLC35A2, SLC35A3, SLC35A4, SLC36A4, SLC37A3, SLC37A4, SLC38A1, SLC38A6, SLC38A9, SLC39A7, SLC45A2, SLC4A2, SLC4A7, SLC5A7, SLC60A1, SLC66A3, SLC6A11, SLC6A6, SLC7A1, SLC9A7, SLC9A9, SLC9B1, SLC9D1, SLCO5A1, SLIT2, SLMAP, SMAD6, SMARCA1, SMARCA2, SMARCA5, SMARCC1, SMARCD3, SMC3, SMCO2, SMG1, SMG7, SMIM18, SMIM20, SMOC2, SMPD2, SMPDL3A, SMS, SMYD4, SNAPIN, SNCAIP, SNF8, SNIP1, SNN, SNRPB, SNTB2, SNTG1, SNUPN, SNX17, SNX3, SNX30, SOCS2, SOCS4, SOCS6, SOHLH2, SON, SORCS1, SORCS3, SOS1, SOWAHA, SOX1, SOX14, SP9, SPA17, SPAG1, SPAG17, SPARC, SPART, SPAST, SPATA17, SPATA6L, SPATA9, SPATC1L, SPC24, SPC25, SPCS3, SPECC1L, SPHK1, SPHKAP, SPIRE1, SPOCK3, SPR, SPRED1, SPRY3, SPSB1, SPTBN4, SQSTM1, SRD5A1, SREBF1, SREK1, SREK1IP1, SRF, SRI, SRP14, SRP54, SRPX2, SRRM1, SRRT, SRSF1, SRSF12, SRSF9, SS18L1, SSNA1, SSR1, SSR2, SSTR2, SSU72, SSUH2, SSX2IP, ST18, ST3GAL5, ST6GAL1, ST6GALNAC3, ST8SIA5, ST8SIA6, STARD13, STAT6, STC2, STEAP2, STK24, STK25, STK3, STN1, STRA6, STRADB, STX17, STX5, STX6, STXBP3, STXBP5, STYX, SUCO, SUGT1, SULF1, SUMF1, SUMO2, SUMO3, SUPT6H, SUSD2, SUZ12, SV2C, SVEP1, SWI5, SYAP1, SYCP3, SYDE1, SYNJ2BP, SYT10, SYT2, SYT9, SYTL5, TACC3, TACO1, TACR3, TADA3, TAF8, TAMM41, TAOK1, TARBP1, TARBP2, TAS2R10, TAS2R13, TAS2R19, TAS2R20, TAS2R3, TAS2R30, TAS2R31, TAS2R46, TAS2R5, TAS2R50, TAS2R8, TBC1D24, TBC1D30, TBC1D8, TBC1D8B, TBCEL, TBL1XR1, TBL1Y, TBL2, TBPL1, TCEAL1, TCEAL4, TCEAL8, TCEAL9, TCERG1, TCF19, TCHH, TCN2, TCP11L1, TCTA, TDP1, TDRD3, TDRD6, TEAD2, TEDC1, TEDC2, TEK, TENM3, TENT2, TENT4B, TERB1, TERF2IP, TF, TFG, TGFB2, TGFB3, TGIF2, THAP6, THBS4, THNSL1, THOC3, THOC6, THOP1, TIAL1, TIE1, TIGD7, TIMELESS, TIMM17B, TIMP1, TIPE1, TLK1, TLN1, TM4SF1, TMC1, TMCC3, TMED1, TMED4, TMED8, TMED9, TMEM106C, TMEM131L, TMEM132B, TMEM158, TMEM160, TMEM168, TMEM169, TMEM170B, TMEM176A, TMEM176B, TMEM181, TMEM182, TMEM184C, TMEM214, TMEM229A, TMEM229B, TMEM237, TMEM245, TMEM263, TMEM268, TMEM273, TMEM33, TMEM38A, TMEM47, TMEM59L, TMEM64, TMEM65, TMEM74B, TMF1, TMOD1, TMOD2, TMSB10, TMTC4, TMUB1, TNFRSF1A, TNIP2, TNN, TNS2, TNS3, TOM1L1, TOMM20, TOMM40L, TOP1, TOP2A, TP53, TP53I3, TP53TG3D, TPD52, TPGS2, TPH1, TPR, TPX2, TRAIP, TRAPPC2, TRAPPC4, TRHDE, TRHR, TRIB1, TRIM2, TRIM33, TRIM44, TRIM5, TRIM6, TRIM69, TRIP11, TRIR, TRIT1, TRMT9B, TRNAU1AP, TROAP, TRPC3, TRPC4, TRPT1, TSC22D2, TSC22D4, TSEN2, TSPAN13, TSPAN17, TSPAN4, TSPAN6, TSPAN9, TSPYL2, TSPYL5, TSR2, TTC23, TTC3, TTC36, TTC39C, TTC9B, TTI2, TTLL11, TTLL5, TTPAL, TUBA1B, TUBB4A, TUBB4B, TUBGCP2, TUFM, TUT7, TXLNA, TXNDC11, U2AF1, U2AF2, UACA, UBAP1L, UBB, UBE2D1, UBE2E2, UBE2E3, UBE2G1, UBE2I, UBE2QL1, UBE2W, UBE3D, UBR2, UBR3, UBXN6, UBXN7, UCHL3, UEVLD, UFC1, UFD1, UFL1, UNC13A, UNC45A, UNC5C, UNC5CL, UQCC3, UQCR10, UQCRC1, URB1, URM1, UROD, USP10, USP14, USP24, USP31, USP36, USP37, USP39, USP50, USP6, USP9Y, USPL1, UTP23, UTP4, UTRN, UTS2, UTS2B, UTY, UXS1, VAPB, VASH2, VASN, VAV3, VCF1, VCP, VCPIP1, VKORC1L1, VMA21, VMA22, VN1R1, VPS13C, VPS25, VPS37A, VPS50, VSX1, VSX2, VTI1A, WASF2, WASL, WBP2NL, WDR27, WDR49, WDR53, WDR54, WDR62, WDR86, WIPI1, WNT9A, WRAP53, WRAP73, XPNPEP3, XPO6, XRCC3, YAF2, YAP1, YEATS4, YIF1A, YIPF2, YIPF6, YKT6, YTHDC2, YTHDF3, YWHAG, YY2, ZBTB10, ZBTB11, ZBTB14, ZBTB16, ZBTB21, ZBTB25, ZBTB33, ZBTB41, ZBTB44, ZBTB46, ZBTB49, ZBTB7B, ZBTB8B, ZBTB9, ZC3H11D, ZC3H7A, ZC3H8, ZCCHC24, ZCCHC7, ZDHHC1, ZDHHC13, ZDHHC14, ZDHHC16, ZDHHC21, ZDHHC7, ZFC3H1, ZFP28, ZFP64, ZFP69B, ZFP91, ZFR, ZFYVE19, ZFYVE9, ZIC2, ZIC5, ZKSCAN8, ZMAT4, ZMYM2, ZMYM6, ZNF10, ZNF12, ZNF155, ZNF169, ZNF17, ZNF175, ZNF195, ZNF20, ZNF202, ZNF207, ZNF24, ZNF248, ZNF254, ZNF280D, ZNF32, ZNF326, ZNF33A, ZNF347, ZNF35, ZNF37A, ZNF385B, ZNF385D, ZNF394, ZNF398, ZNF426, ZNF432, ZNF439, ZNF440, ZNF451, ZNF460, ZNF470, ZNF471, ZNF483, ZNF493, ZNF506, ZNF507, ZNF510, ZNF518A, ZNF519, ZNF528, ZNF529, ZNF530, ZNF543, ZNF552, ZNF559, ZNF566, ZNF568, ZNF571, ZNF572, ZNF573, ZNF578, ZNF585B, ZNF607, ZNF610, ZNF654, ZNF655, ZNF66, ZNF660, ZNF662, ZNF667, ZNF676, ZNF677, ZNF69, ZNF717, ZNF721, ZNF728, ZNF736, ZNF737, ZNF749, ZNF761, ZNF770, ZNF772, ZNF773, ZNF780B, ZNF787, ZNF800, ZNF81, ZNF835, ZNF843, ZNF892, ZNF90, ZNRF2, ZSCAN21, ZSWIM2, ZUP1, ZXDA, ZXDB, ZYG11B

Column: 41598_2018_26495_MOESM4_ESM.xlsx-35_DIV_-_GS_ASD_-_kME_MM-Gene_Type
Caption: ASD, we optimized a differentiation protocol (Suppl. Table 1) that mimics cortical neurogenesis (Suppl. **Figure 4**)  Supplementary data file 3
Genes (226): AAAS, ACLY, AKR1B1, AKT1S1, ALG8, AP5S1, APEX1, APOLD1, ARHGAP11B, ARHGAP19, ARHGEF1, ARL6IP1, ASF1B, ATOH8, AURKB, BCL2L12, BTN2A2, C1orf174, CASP6, CCDC102A, CCDC167, CCDC88C, CCNDBP1, CCNF, CDC20, CDC25C, CDCA3, CDCA8, CDK2, CENPA, CENPM, CEP135, CEP72, CHAF1A, CHCHD1, CHCHD3, CHRAC1, CIT, CITED4, CKAP5, CKS1B, CMAS, CMTM3, DAP3, DAZAP1, DCPS, DDB1, DDX11, DHX8, DNAAF5, DNAJB12, DPP3, E2F1, E2F2, E2F4, EFNA4, EME1, ERCC1, ESPL1, EXOSC1, FAABTP, FAAP24, FADS1, FANCA, FANCD2, FANCG, FDFT1, FDPS, FHOD1, FKBP3, FOXC1, FOXM1, FRRS1, GLRX5, GPATCH3, GSTP1, GTSE1, H1-2, H2AC12, H2BC17, H2BC21, H3C4, H3C8, H4C2, HAUS4, HDAC3, HINT1, HMGB1, HMGB2, HMGN2, HNRNPA1, HNRNPA1L2, HNRNPCL1, HNRNPH1, HNRNPM, HROB, HSD17B4, HSDL2, ILK, INCENP, ING3, INPP5A, IQGAP3, ISY1, JTB, KCTD17, KIF18B, KIF22, KIF4A, KIF4B, KIFC1, KRI1, LBR, LDLR, LIN52, LTAP1, MACROH2A1, MCM5, MKI67, MKNK1, MRPL22, NASP, NCAPD2, NEK2, NSMCE3, NUDT1, NUF2, NUSAP1, OGFOD3, OIP5, P3H4, PAF1, PANK2, PARP1, PBK, PFAS, PHGDH, PIF1, PIM3, PIMREG, PKMYT1, PKN3, PLCXD1, PLEKHF2, PLK1, POC1A, POLE, POLR2G, PPM1D, PPP2R5D, PRMT7, PRR11, PRR13, PSMB1, PSMD2, PSRC1, PTTG1, RANGAP1, RBL1, RCC1L, REEP4, RHNO1, RMI2, RNF220, RNF4, RNPEP, RPA1, RPL27A, RPP30, RPS27L, RPSA2, RUFY1, RUMY4, SACK1D, SAE1, SELENBP1, SEPHS1, SF3B2, SFXN2, SKA2, SLC12A7, SLC25A10, SLC25A5, SLC37A4, SMARCC1, SNF8, SNRPB, SPC24, SPC25, SREBF1, SRF, SRP14, SRRT, SRSF1, SSU72, STK24, TACC3, TAF8, TDP1, TEAD2, TEC, TFG, TGIF2, THOC3, TIMELESS, TIPE1, TOP2A, TP53, TPX2, TRAIP, TRAPPC4, TRIM6, TROAP, TUBGCP2, U2AF1, UBE2E3, UBE2I, UFC1, UHRF1, USP39, UTRN, VCF1, WDR62, YAP1, ZNF530, ZNF90
